Source: Rummagene, which extracts columns of genes from supplementary tables. Genes are given as human symbols even where the study used another organism, and not in the table's order.

Genes (14): FGF18, FGF3, FGF1, FGF16, FGF17, FGF5, FGF6, FGF22, FGF20, FGF9, FGF2, FGF4, FGF10, FGF7
Column: oncotarget-06-13790.pdf-3-FGFs

Paper: PMC4537050
